Paper: PMC9762771 (part 1 of 2)
Gene lists read by software from the paper's tables and supplementary files (Rummagene). Names were converted to human gene symbols, whatever the organism studied; row order is not kept.

Column: NIHMS1855378-supplement-Data_Sheet_1_Sci-Seq_of_Human_Fetal_Salivary_Tissue_Introduces_Human_Transcriptional_Paradigms_and_a_Novel_Cell_Population.xlsx-Top_300_genes_per_cluster-gene_id
Genes (791): GRAMD2B, NAALADL2, FGFR2, CD46, PIK3R1, WNT5B, ADAMTS19, SEMA5A, BMPR1A, USP54, CTNNA2, ATRNL1, PRKDC, MYH11, KLHL29, MSRB3, PRKCI, FGD4, FER, ZSWIM6, FANCI, PLD1, TCF7L2, ZNF730, ST6GAL1, CPEB3, ACOT11, APOLD1, ARFGEF3, TENT5A, KALRN, NCMAP, TM7SF3, TPM1, MELK, KNL1, SLC22A3, PARD3B, C21orf58, MAST2, SCAPER, TNS1, MACF1, ARIH1, LRP1B, COL4A1, STAG1, PTH2R, IQGAP2, ARHGEF28, MAP4, NUF2, DYNC1I1, ATRX, PLCH1, EXT1, MPHOSPH9, NCOA7, STK3, MED13L, ANK3, KIF13A, SLCO3A1, ACACA, NR4A1, PROM1, RAB11FIP1, POU2AF1, TAOK3, PTPRD, KRT7, COL4A5, NCALD, ERC1, FIGN, TANK, CRACR2B, CABLES1, CTDSPL, SYNJ2, IL33, PDS5A, PSME4, ANKRD17, DTNA, SFMBT2, EVA1C, ANKRD11, CALD1, SRPK2, TNIK, RUFY3, SREBF2, ZFR, L3MBTL4, PACS1, FTO, MARK3, ACTG2, AKAP9, POLQ, SPIDR, ZNF521, KMT2C, CRACR2A, BCAS3, SDK1, NLGN4Y, GRIP1, PLD5, NDUFAF6, SGMS1, SCD5, GALNT14, PUM1, NRXN3, BAZ2B, ARHGAP24, CLMP, DNAH14, STK38L, CHD9, ITPR2, ASPH, SSBP3, FGFR1, CNKSR3, NDRG1, RBFOX2, TTC3, TCF7L1, AKAP13, MAP3K13, SRSF4, CAP2, VAT1L, STARD13, NUAK1, LMNA, ASAP1, PAG1, MBNL1, STK38, FGD5, CUX1, CHPT1, LRMDA, DENND1A, PDZD2, FHIP1A, SH3RF1, PTPRK, TOP6BL, BCL2, AHCYL2, RUNX2, ATXN1, PRKG1, TENM2, NF1, H2AC6, EHBP1, MAML2, PRKN, TRIO, FNBP1L, RASAL2, TTC39C, KRT15, TSHZ2, APP, MEIS1, CMSS1, RBL1, TMTC2, PDE5A, RARB, STX8, DMD, PICALM, MAPK8, C1orf21, CHRM3, RAD51B, PTPRJ, EPB41L1, SESTD1, CAMKMT, COBL, ACTN1, WFDC2, SLC25A21, BNC2, TGFBR3, ZRANB3, KANK1, ELAPOR1, GTF2IRD1, PDSS2, ZNF609, GALNT1, DLG1, COA1, PHIP, RAPGEF5, FBXL7, EFNA5, GALNT7, GUCY1A1, ZNF704, GLI3, BMPR2, EYA2, TAF15, ASPM, USP34, CACNB2, MBD5, ERBB4, PPM1L, NCKAP5, PPP6R3, SSH2, MAGI3, NT5C2, RFX3, DST, PDGFC, CDKAL1, CBLB, TRIM2, FOSB, BACH2, ENOSF1, ANXA1, USP31, TFCP2L1, CD9, YAP1, PAM, SRGAP1, HP1BP3, SMARCC1, AFG2A, MON2, SPOCK1, ENPP3, CCDC14, PELI1, ADGRL3, SPTBN1, DLGAP1, NEBL, RNF130, MRTFA, SYNPO2, SH3PXD2A, EPB41L2, FBXL20, NXN, IMMP2L, TNS3, TMC5, MPPED2, CDHR3, GRIK2, NPAS3, PLPP1, GRHL2, BRIP1, CMIP, EML4, ZNF292, RGS12, DOP1B, INSR, RFX7, SLC24A3, OXR1, MBNL2, ANGPT1, TSPAN5, RPS6KA5, DTNB, CELF2, GCNT1, ELF5, ELF2, HMGA2, KANSL1, BCL2L1, RYR3, PPP1CB, KNTC1, NTRK3, ERC2, CPM, PTPRT, CBFA2T2, ITPR1, CENPK, KDM6A, SEC31A, TPM4, ARL15, DCDC2, CLASP1, SLMAP, BOC, MGAT5, TRABD2B, MYLK, SBF2, TRAPPC9, RBM39, PDE4D, ACYP2, SIK3, SMYD3, POLR2F, MYOF, RBBP8, ZBTB20, DOCK4, RAD9A, SCMH1, GMDS, PGCKA1, SEMA3C, EMID1, DENND4C, ZFAND3, MUC4, RBMS1, SVIL, ARID1B, PPP3CA, PLEKHA7, CLMN, IKZF2, RUNX1, NSMCE2, MYO6, CRPPA, SLC41A2, XPO1, RIN2, WWC1, SETBP1, MARCHF3, ANKH, FRAS1, TRPS1, TMEM87A, FHIT, YEATS2, ATAD5, TCF12, NCOA1, HIVEP3, GPRC5A, TMEM63A, CD44, EXOC6B, ATP8B1, WDFY3, AFDN, PARD3, CADM1, TNS4, WRN, OVCH2, GPHN, ARID5B, ENTREP1, TGFB2, PTPRS, NSD2, NUCKS1, ABTB2, ZNF638, LAMA3, ADARB1, MAP4K4, KAZN, LAMA1, VPS37B, GOLGA4, TBC1D5, LARGE1, KRT17, TSPEAR, UBE2H, ADAMTSL1, COL4A2, DOCK9, PDE7A, PCCA, LAMB1, NCOR1, AUTS2, PITPNA, FARP1, SEMA6A, SND1, SCLT1, TIAM1, MAST4, DOCK1, LIMA1, SSBP2, ZFHX3, APBB2, NRCAM, ZNRF3, OSBPL1A, EZR, VGLL4, MEF2A, MTSS1, SOS1, DEPTOR, LAMC1, RASGEF1B, KIAA1217, ARHGEF3, TMCC1, VPS13B, GALNT17, GHR, AGAP1, PHACTR4, FRMD4A, MYO1D, PTK2, JMJD1C, ZMYM4, SIK2, ATP6V1C2, RAPGEF2, VCAN, IL17RD, CENPP, PCNX1, CADPS2, CTNNA1, SIPA1L1, DIAPH2, NUMB, KCNQ5, GPCPD1, NRXN1, FRMD4B, GTF2I, STOX2, UTY, N4BP2L2, PDLIM5, IQSEC1, PUM2, CNTN4, ANXA2, ARID4B, FLNB, CHST9, FAM13A, ANXA3, WSB1, MMS22L, NAV2, PLXDC2, ZMYM2, BTBD9, LTBP1, TBL1XR1, MTUS1, EDARADD, CAMK2D, NFAT5, CTNNB1, UTRN, SHROOM3, ACSM3, RBMS3, CDC25C, PAK3, EGR1, VTCN1, MYO5C, ITGA9, TANC2, KANK4, MAN1A1, PRLR, ZFP36L1, RANBP17, LGR6, TIMP3, DISC1, ROR1, ZDHHC14, ADAMTS18, SNTB1, SUPT3H, SH3PXD2B, NCAPG2, RASSF6, SCPEP1, ACER3, KIF18B, TNRC6B, XPR1, IQCN, SORBS2, ROBO2, SPC25, SMAD3, POLE2, PHLPP1, MSI2, ARID2, ARB2A, WWTR1, MLPH, DIP2B, NFIA, RORA, KDM2A, AOPEP, MAGI1, PLEKHG1, PDE4B, CTBP2, SPATS2L, LRBA, SLC12A2, ESRRG, PDZRN3, RBMS2, TBL1X, CALCRL, SMCHD1, NBEA, SOX5, FSTL4, PLEKHA5, TANC1, PITPNC1, GNAS, RNF24, RERG, MYO5B, FBXO32, TRA2A, LIMCH1, ASH1L, MAP7, ATXN7L1, RAP1GAP2, ADAMTS9, CCL28, PATJ, ACTA2, ADCY2, EGFR, CAMK1D, NOS1AP, NTN1, PHF14, FOXO3, NKTR, SEPTIN9, GLG1, PAN3, NFIB, ELMO1, THSD4, GLIS3, TMEM108, SHANK2, DOCK3, NPAS2, TTC28, SH3D19, NKAIN3, SRGAP3, PALLD, FOXP2, HDAC9, IGFBP5, MLLT3, ABI3BP, RALGAPA1, RELL1, PRELID2, NEDD4L, TPD52, SAMD12, PELI2, NTRK2, RBPMS, PLCB1, CACNB4, ABLIM1, ADK, KCNMA1, PRICKLE1, PKP4, WDHD1, PTPRF, LIMK2, ESYT2, CSMD1, SPPL3, PSD3, FMNL2, SETD5, MMP16, BIRC6, MYH14, ALCAM, RREB1, TCF4, BCL11A, PALMD, ANKRD36C, CDK13, PPP1R9A, FLNA, COL27A1, ENAH, EXOC4, RAI14, EHF, DAPK1, KIRREL1, EPB41L4A, RNF150, ATP1B1, CEP192, LHFPL2, CEP128, PTPN14, GALNT18, RABGAP1, DIAPH3, ITFG1, PLCB4, SLCO2A1, PAFAH1B1, TBC1D4, SIPA1L3, FOXN3, CARMIL1, RBM47, GNG7, FGGY, TIAM2, UNC5C, CACHD1, WAC, SMC5, ATL2, THBS1, FNDC3A, SAT1, TRIM9, MEIS2, DHRS3, PBX1, MACROD2, GPATCH8, H2BC8, FANCA, EIF4G3, PPM1H, WWOX, CREB5, LDLRAD3, ATAD2, MID1, SLC4A4, SLC5A1, BUB1B, CMTM8, IGF1R, KLF6, ADGRL2, TAGLN, CSRNP3, OPHN1, BPTF, NALCN, PRKCE, THADA, RALGAPA2, TTC17, ROCK2, ANKS1B, CASK, MCC, KRT19, ELF3, MACC1, ZCCHC7, MKLN1, RERE, COL4A6, QKI, TFDP2, ARK2C, PPP1R12B, PPP1R12A, EPHA7, EZH2, PKD2, PRIM2, MND1, KIF4A, RHOJ, NR3C2, SYNE2, CDH1, PPP1R14C, HSPG2, LCORL, CDK6, GEM, DNAAF9, GNAQ, TENM4, FAM222B, FHL2, ITGA6, FAF1, SAMD4A, MIS18BP1, FNDC3B, NCOA2, PDLIM1, H3-3B, MAML3, KHDRBS2, BARX2, EPHA4, CREB3L2, SERINC5, COL14A1, STIL, FANCC, FHOD3, MAP1B, MYO3A, BACE2, RRM2, RABGAP1L, BRAF, RBM6, ZKSCAN1, WNK2, TLN2, BICC1, NIPBL, MYO9A, CCSER1, CIT, IGF2BP2, FRYL, CREBBP, ALDH7A1, ACVR2A, SPIRE1, CERS6, SULF1, LPP, NFIC, MYH9, NIBAN1, SENP6, ETV6, BRCA1, ROBO1, ALDH1A3, TP63, STK39, SORBS1, PRPSAP1, SLC6A6, IGF2BP3, PDZRN4, FOXO1

Column: NIHMS1855378-supplement-Data_Sheet_1_Sci-Seq_of_Human_Fetal_Salivary_Tissue_Introduces_Human_Transcriptional_Paradigms_and_a_Novel_Cell_Population.xlsx-1-_Duct_Prog-gene_id; NIHMS1855378-supplement-Data_Sheet_1_Sci-Seq_of_Human_Fetal_Salivary_Tissue_Introduces_Human_Transcriptional_Paradigms_and_a_Novel_Cell_Population.xlsx-1-_Duct_Prog-gene_short_name
Genes (288): MAML3, IGF2BP2, SHANK2, UBE2H, ZFP36L1, GPHN, BIRC6, SPIDR, TMEM63A, PAN3, CCSER1, RBM47, MLPH, ESRRG, SLC24A3, RAD9A, FOXO3, WNK2, CHD9, PLCB1, RANBP17, ARID4B, PALMD, ARHGEF28, FHIT, NEDD4L, ERBB4, PATJ, TSHZ2, AFDN, TRIM2, AUTS2, PTPRK, FARP1, ACSM3, GNAQ, NFAT5, ARB2A, STX8, LRBA, SCMH1, WWOX, DLG1, CADPS2, AKAP9, ATL2, VGLL4, ENPP3, CMTM8, PDE4D, DENND4C, SRGAP1, PBX1, RUFY3, PDSS2, MEIS2, TBC1D5, EML4, TRA2A, PTK2, RORA, CARMIL1, CD46, FHIP1A, GLIS3, CADM1, PDE7A, FNBP1L, ZCCHC7, ARID5B, PAM, MSI2, PGCKA1, MPPED2, GMDS, CRACR2A, MAGI3, TCF7L2, LRMDA, FMNL2, OPHN1, PARD3B, RAPGEF2, NIBAN1, UNC5C, CREB3L2, USP34, RBM6, BCAS3, SLC12A2, TBL1X, TTC28, ANK3, PTPRJ, SORBS2, MACF1, BPTF, TAOK3, LHFPL2, ABLIM1, AOPEP, GNAS, THSD4, KANSL1, GPCPD1, COL27A1, MTUS1, SETD5, PRICKLE1, PRKN, TTC17, COBL, SMARCC1, EFNA5, SOS1, ARL15, LPP, IGF2BP3, KMT2C, DOCK4, EXOC6B, EHBP1, DEPTOR, TRPS1, GRIP1, PLEKHA7, NKTR, TCF7L1, MLLT3, DNAAF9, FAF1, NFIB, GTF2IRD1, SSBP2, CPEB3, MBD5, PPP1R9A, RBPMS, FRAS1, SIPA1L3, ZKSCAN1, GOLGA4, UTRN, ZBTB20, KDM2A, ASH1L, NT5C2, RABGAP1L, ZFAND3, LTBP1, SPATS2L, MON2, PRKCI, SNTB1, IGF1R, MYO5C, JMJD1C, ETV6, FIGN, SVIL, RUNX1, RFX3, NFIA, ELAPOR1, PARD3, STK39, NF1, SERINC5, PLCB4, SBF2, PSME4, ADK, FLNB, TNRC6B, CRACR2B, ARHGEF3, IMMP2L, RAPGEF5, MACROD2, FGD4, SHROOM3, SYNE2, BAZ2B, MED13L, EPB41L4A, PDGFC, PACS1, RERE, TBL1XR1, EXOC4, GLG1, STOX2, PPP3CA, EXT1, PLEKHA5, DIP2B, APP, ACYP2, GRHL2, NSMCE2, CCL28, RALGAPA2, ZMYM2, GALNT1, DTNB, MAML2, DOCK1, LIMCH1, GPATCH8, PKP4, PPM1L, H2AC6, NXN, PITPNC1, AKAP13, RIN2, TCF12, NUMB, MEIS1, CTBP2, BTBD9, N4BP2L2, ZNF292, NPAS3, FNDC3B, PUM1, NR3C2, KCNMA1, PDZRN3, TFDP2, AGAP1, RAD51B, STAG1, ANKRD17, ENOSF1, PDE4B, TMEM87A, PROM1, BARX2, SND1, KRT19, NBEA, ADGRL2, ZNF704, KIAA1217, CSRNP3, CNTN4, CDKAL1, FOXP2, PALLD, BMPR2, CALCRL, SUPT3H, PCCA, SRGAP3, CUX1, ARID1B, ZNF638, ZFHX3, CDK6, NCOA1, TCF4, PAFAH1B1, ATXN1, FRMD4B, INSR, RABGAP1, FNDC3A, FAM13A, MARK3, H3-3B, MAST4, NAALADL2, ITPR2, MAGI1, NEBL, EHF, ERC1, CTNNA1, RERG, MCC, NIPBL, NCOA2, SCAPER, WWC1, WNT5B, CHPT1, SH3RF1

Column: NIHMS1855378-supplement-Data_Sheet_1_Sci-Seq_of_Human_Fetal_Salivary_Tissue_Introduces_Human_Transcriptional_Paradigms_and_a_Novel_Cell_Population.xlsx-2_-_Striated_Duct-gene_id; NIHMS1855378-supplement-Data_Sheet_1_Sci-Seq_of_Human_Fetal_Salivary_Tissue_Introduces_Human_Transcriptional_Paradigms_and_a_Novel_Cell_Population.xlsx-2_-_Striated_Duct-gene_short_name
Genes (286): MEIS2, NCOR1, BRAF, MAST4, RNF130, RIN2, INSR, NEDD4L, SRGAP1, KANK1, IGF2BP2, NT5C2, DOCK1, PBX1, PDE5A, PTK2, TLN2, CD46, AKAP9, FNDC3B, GPATCH8, DOP1B, NFIB, PKD2, CSMD1, STARD13, PARD3, CARMIL1, PTH2R, NKTR, CTBP2, SSBP2, CHRM3, TENT5A, CCL28, FRMD4B, TRIM2, DTNB, ZKSCAN1, GUCY1A1, SPATS2L, ARHGEF28, PDZRN3, TANK, PTPRD, MGAT5, STAG1, SHANK2, CNKSR3, MAGI1, BTBD9, ZCCHC7, RALGAPA2, AKAP13, LPP, RBM39, RABGAP1, NCOA2, ELAPOR1, AFDN, NXN, TAF15, GTF2IRD1, FARP1, STOX2, MBD5, ELMO1, TSHZ2, STK39, TSPAN5, UNC5C, MYO5C, PDSS2, RAPGEF5, EPHA7, PPP3CA, TCF4, FRYL, ZFHX3, WNK2, FGD4, ADGRL2, DISC1, MCC, ERC1, PTPRK, CRACR2B, LIMCH1, GNAS, ZNF292, ARID5B, RANBP17, CDK6, SMARCC1, COBL, PDE4D, CAMKMT, ZFR, DOCK4, ASPH, SMC5, MAML2, RERE, PPP6R3, SOX5, MAGI3, TTC3, RAPGEF2, ACSM3, PTPRJ, SCAPER, MON2, CMTM8, SEC31A, GHR, BIRC6, BPTF, FNDC3A, ARL15, MAML3, PPM1L, GPCPD1, NEBL, SPIDR, FGFR2, SHROOM3, DIAPH2, RAD9A, PKP4, NCOA1, CDKAL1, ETV6, ZNF704, TNRC6B, WWC1, ENOSF1, PATJ, TMEM63A, IGF1R, SH3RF1, RNF24, BARX2, MACROD2, CHST9, PAG1, CCSER1, EIF4G3, NAALADL2, ROR1, SLC24A3, ITFG1, DEPTOR, ERBB4, ARFGEF3, TCF7L2, PHIP, PITPNA, COL27A1, PALMD, PLEKHA5, N4BP2L2, MLPH, CPEB3, CRACR2A, CADM1, SIPA1L3, ANKRD17, ZBTB20, PCCA, BCAS3, FLNB, TTC17, DOCK9, PTPRF, RABGAP1L, PLCB1, SND1, WWOX, NFAT5, AUTS2, RERG, TBC1D5, RFX3, NAV2, PHLPP1, ESRRG, ATXN1, CADPS2, SPIRE1, EHF, SBF2, PGCKA1, MACF1, GOLGA4, ARID4B, RBM47, UBE2H, PRLR, GRIP1, GMDS, ITGA9, AGAP1, YAP1, SLC22A3, TCF12, LIMK2, FHIP1A, ELF5, CASK, LRP1B, DNAH14, TMCC1, GALNT7, WNT5B, EXOC4, LDLRAD3, ANK3, BAZ2B, SPTBN1, TRPS1, SLC5A1, RORA, KANSL1, FAF1, PAN3, ASH1L, ARID1B, OPHN1, MEIS1, TPD52, LRBA, CHPT1, POLR2F, PLCB4, TCF7L1, NFIA, FOXP2, FAM222B, PDGFC, PACS1, FMNL2, TMEM108, OSBPL1A, PHACTR4, CCDC14, MSI2, MARK3, ENAH, CHD9, NALCN, RBM6, UTRN, RAD51B, PHF14, SENP6, TAOK3, ITGA6, GPHN, EHBP1, SLC12A2, APP, FHIT, KIAA1217, SCMH1, PUM1, SVIL, PRKCI, KMT2C, ITPR2, PPP1R9A, ZFAND3, RALGAPA1, NF1, SORBS2, JMJD1C, NCALD, MED13L, SETD5, IMMP2L, LHFPL2, ADK, ARHGEF3, PLCH1, KCNMA1, USP34, TMEM87A

Column: NIHMS1855378-supplement-Data_Sheet_1_Sci-Seq_of_Human_Fetal_Salivary_Tissue_Introduces_Human_Transcriptional_Paradigms_and_a_Novel_Cell_Population.xlsx-3_-_Myoepi-gene_id; NIHMS1855378-supplement-Data_Sheet_1_Sci-Seq_of_Human_Fetal_Salivary_Tissue_Introduces_Human_Transcriptional_Paradigms_and_a_Novel_Cell_Population.xlsx-3_-_Myoepi-gene_short_name
Genes (282): TAGLN, ATRX, RBBP8, CELF2, RBPMS, ADAMTS19, OXR1, ATXN7L1, RHOJ, SIPA1L1, ZNF292, GEM, BOC, PTK2, IGF1R, MYH11, ITGA9, ASH1L, NF1, MAML2, MID1, KLHL29, PARD3, TTC28, SMYD3, PRKG1, LRBA, CACHD1, COL14A1, AHCYL2, OVCH2, FAF1, MBD5, IL33, NFIB, MPPED2, SORBS2, MYO1D, LRMDA, SH3PXD2A, FGFR1, GNAS, FMNL2, TNRC6B, KIRREL1, ROCK2, ZNF609, PLPP1, PLD1, DYNC1I1, RERE, COL4A1, NRXN1, PPP1R12B, NFAT5, PDZRN3, WRN, ST6GAL1, EIF4G3, AOPEP, PPP1R12A, KDM6A, PCCA, TMEM108, PLXDC2, PBX1, EPHA7, CABLES1, MTSS1, PATJ, WWOX, SORBS1, MED13L, CD44, FBXL7, ATRNL1, ANKS1B, SH3D19, UTRN, CTNNB1, FRYL, PCNX1, ACTA2, ACTG2, IGF2BP2, ARL15, SH3RF1, COL27A1, MAML3, COL4A5, COL4A2, BIRC6, TNS1, TRIM9, MBNL2, NTN1, USP34, ZFAND3, ADAMTS9, TPM1, PRPSAP1, NKTR, SCMH1, MSI2, EXT1, FHOD3, SSBP2, PTPRK, IL17RD, ACVR2A, ANKH, LAMC1, ADGRL2, ATXN1, MYH9, AKAP9, CACNB4, IMMP2L, MAGI1, H3-3B, BICC1, DLGAP1, LPP, MYO9A, ARK2C, DTNB, KIAA1217, NEDD4L, BMPR2, KANK1, ZBTB20, RNF150, USP31, PTPRT, SIPA1L3, CDKAL1, NTRK2, TRABD2B, BACH2, CLMP, THBS1, SENP6, FRMD4B, FARP1, EGR1, KAZN, CDHR3, FNDC3B, HIVEP3, YAP1, DNAAF9, RAD51B, EXOC6B, EGFR, PHIP, ADAMTSL1, TGFBR3, LDLRAD3, WNK2, BMPR1A, BPTF, BCAS3, KIF13A, STARD13, NAV2, CMIP, FGFR2, KMT2C, MEIS2, KDM2A, MYLK, MEF2A, ADK, PLD5, CTNNA2, MRTFA, NOS1AP, NXN, DMD, CASK, TCF7L2, GPATCH8, MACROD2, PDZD2, TIAM2, PKP4, FRMD4A, TPM4, ADARB1, ANKRD17, FER, CHRM3, ZNF521, MKLN1, RBM6, RORA, ARHGAP24, DHRS3, RBMS3, GMDS, NPAS3, JMJD1C, EXOC4, PICALM, RYR3, PIK3R1, NTRK3, FTO, TP63, RPS6KA5, SBF2, ROBO1, ARID1B, SEMA5A, PDE4D, MAP1B, ANK3, KALRN, TCF12, GRIK2, ADAMTS18, PLCB1, WWTR1, KANK4, CHD9, LAMB1, KRT15, FBXO32, TBL1X, CCDC14, RGS12, DENND4C, ERBB4, PDGFC, CCSER1, SULF1, SVIL, FLNA, ALDH7A1, KANSL1, TBC1D5, ACTN1, ITPR1, MEIS1, DST, KCNQ5, GNG7, LAMA3, NPAS2, ZNF638, MSRB3, TNS3, TCF7L1, STK3, CTDSPL, GTF2I, SEMA3C, PAK3, SYNE2, PUM1, FHL2, PRKCE, ARID5B, ITGA6, NUF2, PTPN14, RARB, SHANK2, PELI2, AUTS2, NCOA7, CUX1, LAMA1, CALD1, VAT1L, STAG1, CAMK2D, GRAMD2B, NRXN3, NFIA, TIAM1, VCAN

Column: NIHMS1855378-supplement-Data_Sheet_1_Sci-Seq_of_Human_Fetal_Salivary_Tissue_Introduces_Human_Transcriptional_Paradigms_and_a_Novel_Cell_Population.xlsx-4_-_Excretory-gene_id
Genes (287): FRMD4A, LRMDA, MRTFA, ZNRF3, ADCY2, SCMH1, TCF12, TFCP2L1, GTF2IRD1, IMMP2L, NCOA1, RUNX1, COL4A2, MYH9, INSR, NCKAP5, CHD9, ZNF609, PLEKHA5, ASH1L, ANKRD11, IQSEC1, EDARADD, TTC17, BPTF, CUX1, ACVR2A, TNRC6B, FHIT, ABI3BP, PDGFC, SLC6A6, BNC2, SLCO2A1, KANSL1, IQCN, STOX2, TP63, EGFR, TFDP2, RNF150, DENND4C, CAMK1D, SORBS2, TPM4, SIPA1L3, MYOF, FBXL7, ANKH, WNT5B, FOXO1, PACS1, SPOCK1, XPR1, SUPT3H, FRAS1, CBFA2T2, FBXL20, GLI3, BIRC6, MEIS1, SCAPER, RORA, SLC4A4, PHACTR4, MAGI1, SLMAP, ARK2C, MYO1D, NXN, SIPA1L1, NFAT5, FNDC3B, FGFR2, TENM2, FRYL, KAZN, SDK1, EHF, PPP3CA, ATXN1, PKP4, GNAQ, NFIB, PPP1R12B, ADGRL2, ADK, CELF2, EYA2, SSBP2, WWOX, PTK2, ROBO2, CLASP1, BCL11A, DMD, MEIS2, EXOC4, BCL2, MTSS1, CMIP, BACH2, ZNF292, ENTREP1, ZFAND3, ARL15, RBMS1, AHCYL2, SLCO3A1, PTPRS, L3MBTL4, CACHD1, SIK2, TBL1XR1, YAP1, SOS1, MKLN1, CTDSPL, FMNL2, IGF1R, STAG1, HMGA2, NF1, SMARCC1, RBM6, ZCCHC7, MLLT3, BMPR2, PDZRN3, COL27A1, SPATS2L, ST6GAL1, RARB, SH3RF1, BCAS3, TIMP3, KCNMA1, SEPTIN9, ACYP2, KRT15, GPHN, PTPRK, EXOC6B, RBM47, LPP, LAMA3, GPATCH8, ADAMTSL1, PTPRD, SPPL3, ETV6, KMT2C, USP31, COL4A5, UBE2H, TNS4, CAP2, SBF2, ACOT11, COL4A6, ZNF704, TNIK, CBLB, EGR1, RAI14, DNAAF9, DOCK1, MAML2, STK38L, PLD5, ANK3, ZBTB20, TANC1, TCF7L1, MCC, CREBBP, PCCA, PBX1, USP34, PAN3, SEMA3C, DTNB, TIAM2, NSMCE2, FRMD4B, HSPG2, HIVEP3, TNS3, PSD3, RBMS3, KIF13A, KDM2A, ALDH7A1, FARP1, EFNA5, BAZ2B, AKAP9, ARHGAP24, ARIH1, IGF2BP3, TM7SF3, PLCB1, CERS6, TBC1D5, CDKAL1, NRXN3, GMDS, QKI, FGD4, KRT19, GHR, UNC5C, SYNPO2, PTPN14, TTC28, RASSF6, EXT1, H3-3B, LRBA, SYNE2, DHRS3, ANGPT1, APP, GALNT18, NEDD4L, SPIDR, SMYD3, MID1, GALNT14, ARID1B, PDE4D, SVIL, PDZD2, ARID5B, VCAN, CHST9, NT5C2, UTRN, FHL2, PDLIM1, SCPEP1, MBD5, IGF2BP2, ZNF638, ROBO1, PATJ, SLC41A2, BARX2, GALNT17, PRELID2, CACNB4, ANKRD17, CSMD1, MSI2, SH3PXD2A, MED13L, FGFR1, KHDRBS2, ERC1, NIPBL, PDE7A, FAF1, PUM1, STARD13, PARD3, NFIA, MYO3A, NUAK1, ARHGEF3, NKAIN3, TSPEAR, DST, AUTS2, NTN1, GRHL2, SENP6, MAST4, FOSB, NPAS3, KIAA1217, MACROD2, RAD51B, KLHL29, CDK6, JMJD1C, RERE, AOPEP

Column: NIHMS1855378-supplement-Data_Sheet_1_Sci-Seq_of_Human_Fetal_Salivary_Tissue_Introduces_Human_Transcriptional_Paradigms_and_a_Novel_Cell_Population.xlsx-4_-_Excretory-gene_short_name
Genes (288): AKAP9, TTC17, KMT2C, SEMA3C, WWOX, GPATCH8, CSMD1, STOX2, ST6GAL1, RAI14, SBF2, COL4A6, PATJ, SIPA1L1, COL4A2, SVIL, BACH2, PLD5, RBM47, STARD13, NCOA1, MRTFA, NT5C2, CMIP, SENP6, QKI, ROBO1, FGFR1, CBFA2T2, EFNA5, PTPN14, DENND4C, SIPA1L3, FGD4, ADAMTSL1, SLMAP, MCC, ALDH7A1, DST, SLC6A6, PPP3CA, SOS1, TFCP2L1, MSI2, PARD3, ANKRD11, PTPRD, ZNF609, KIF13A, PDLIM1, BMPR2, DOCK1, RORA, ETV6, TFDP2, GRHL2, CELF2, ANKH, NPAS3, ACYP2, YAP1, GALNT17, PLCB1, VCAN, CBLB, KANSL1, ANK3, SYNPO2, MYO1D, SDK1, DTNB, PRELID2, RBMS1, STK38L, SIK2, JMJD1C, UNC5C, KIAA1217, SCPEP1, CDKAL1, RNF150, CACNB4, FRMD4B, XPR1, TM7SF3, DMD, RBMS3, BPTF, GHR, SH3PXD2A, PHACTR4, PUM1, CUX1, EXOC6B, FAF1, CAMK1D, ENTREP1, KCNMA1, FMNL2, PPP1R12B, FARP1, HSPG2, MYOF, MYH9, IGF1R, KDM2A, RAD51B, SMARCC1, AOPEP, FHL2, ABI3BP, PDZD2, IMMP2L, L3MBTL4, COL4A5, MAST4, GALNT14, COL27A1, TNS3, FRYL, CHST9, LPP, NXN, PDGFC, ZNF704, CTDSPL, NCKAP5, ASH1L, ARID1B, USP34, MEIS2, KHDRBS2, MTSS1, ARL15, ZNRF3, SCAPER, TNRC6B, NEDD4L, ADCY2, KAZN, NTN1, ADGRL2, PBX1, IGF2BP3, TCF7L1, PCCA, SCMH1, MLLT3, TNS4, ROBO2, CHD9, NIPBL, FBXL20, GLI3, NKAIN3, AHCYL2, GPHN, PSD3, NUAK1, CERS6, NSMCE2, FGFR2, RERE, TIMP3, TBC1D5, TTC28, EHF, FOSB, UBE2H, EXOC4, STAG1, PKP4, LRMDA, SH3RF1, EYA2, FNDC3B, ARID5B, SUPT3H, KLHL29, ARHGEF3, NFAT5, SYNE2, PDE7A, SLCO3A1, BAZ2B, RUNX1, FRMD4A, GNAQ, FBXL7, LRBA, NF1, EDARADD, ARHGAP24, APP, ARIH1, RARB, BARX2, UTRN, WNT5B, TCF12, PLEKHA5, FOXO1, SLC41A2, H3-3B, NRXN3, AUTS2, KRT15, FRAS1, PRRC2B, EXT1, NFIA, SPATS2L, TNIK, ARK2C, ZFAND3, DHRS3, EGFR, PDZRN3, DNAAF9, PTPRK, MBD5, SORBS2, FHIT, ZBTB20, GMDS, CLASP1, SEPTIN9, TPM4, TBL1XR1, CAP2, IGF2BP2, PTPRS, BCL11A, SPIDR, CDK6, ZNF292, SSBP2, ACVR2A, HIVEP3, TIAM2, TENM2, BCAS3, KRT19, CREBBP, BIRC6, GTF2IRD1, SPOCK1, MAML2, NFIB, MID1, PACS1, MED13L, ERC1, MACROD2, ADK, MAGI1, EGR1, BCL2, BNC2, LAMA3, SPPL3, SMYD3, ANKRD17, ZCCHC7, PAN3, INSR, HMGA2, USP31, IQSEC1, CACHD1, TP63, SLC4A4, SLCO2A1, RBM6, GALNT18, PTK2, ATXN1, MYO3A, ZNF638, TSPEAR, RASSF6, MEIS1, MKLN1, ANGPT1, ACOT11, PDE4D, TANC1, IQCN

Column: NIHMS1855378-supplement-Data_Sheet_1_Sci-Seq_of_Human_Fetal_Salivary_Tissue_Introduces_Human_Transcriptional_Paradigms_and_a_Novel_Cell_Population.xlsx-5_-_DT-_Proacinar-gene_id
Genes (284): ERC1, ATP6V1C2, BARX2, ACSM3, AKAP13, RBPMS, FOXN3, NTN1, PALMD, ANXA2, MAGI1, TAOK3, PATJ, UTRN, ATP1B1, BAZ2B, IMMP2L, NCOA2, PPM1H, CNTN4, PRKCI, UBE2H, FGGY, DOCK1, EXOC4, CUX1, AGAP1, DLG1, WSB1, RBM6, CCL28, PPP1CB, EPHA4, MBD5, MUC4, MEIS2, CDH1, EXOC6B, PTPRJ, TGFB2, ATXN1, CHST9, KRT19, FOSB, KRT17, ZFAND3, IGF2BP3, EZR, NFIB, ITPR2, CAMK1D, EXT1, AFDN, DOCK4, PLEKHA5, GPHN, EHBP1, SBF2, RERE, KLF6, ANKRD36C, GNAQ, KMT2C, ANXA3, ZBTB20, LTBP1, AOPEP, MYO1D, RNF150, EHF, SPATS2L, TBC1D5, EPB41L4A, NR4A1, PDE4D, NPAS3, TRIM2, STOX2, FNDC3B, GPRC5A, SH3PXD2B, ADGRL3, TMC5, TNRC6B, VPS37B, GRHL2, ARID1B, IGFBP5, RAP1GAP2, PARD3B, DENND4C, NT5C2, ZNF609, ARHGEF28, THSD4, ERBB4, SORBS2, PRICKLE1, RABGAP1L, NCOA1, MCC, CCSER1, FMNL2, MAML3, MARK3, GRIP1, NBEA, CREB5, INSR, SAMD12, EML4, RUNX2, RREB1, IQGAP2, ALDH1A3, TSHZ2, EGFR, SCD5, EYA2, ALCAM, OPHN1, EFNA5, SYNE2, BTBD9, UNC5C, WWOX, MYO5B, SPIDR, ZCCHC7, SGMS1, ATP8B1, PUM1, ADK, AUTS2, FGD4, ATL2, NIPBL, PCCA, PDLIM5, GCNT1, PALLD, DIP2B, CDK6, MED13L, NFAT5, STK38, PITPNC1, MARCHF3, KIF13A, SETD5, RAPGEF2, SAT1, PDE7A, ZSWIM6, MAP4, PTPRK, KDM2A, MYH14, ELF3, MAML2, NXN, BCAS3, TFCP2L1, SUPT3H, THADA, PPM1L, FHIP1A, ELF2, RUNX1, H3-3B, SIPA1L3, DAPK1, LPP, MYO6, MAGI3, IGF1R, CTBP2, RORA, TBL1XR1, ESRRG, MAP3K13, GLIS3, ST6GAL1, USP54, JMJD1C, NAALADL2, MEIS1, PKP4, GTF2IRD1, MLLT3, KANSL1, PARD3, PLEKHA7, TOP6BL, DOCK3, STAG1, PACS1, SEPTIN9, CMTM8, TCF12, FAF1, LIMA1, CLMN, SHANK2, POU2AF1, PAN3, CTNNA1, MACF1, MTUS1, PLEKHG1, NFIA, KIAA1217, PELI1, NR3C2, PBX1, SLMAP, MACC1, RANBP17, WFDC2, TMTC2, ETV6, MAPK8, VGLL4, BACE2, MSI2, ANXA1, SHROOM3, PLCB1, DTNB, ACYP2, SNTB1, BMPR2, NDRG1, NIBAN1, APBB2, NRXN3, RABGAP1, CD9, WNT5B, LMNA, ABLIM1, RAB11FIP1, FARP1, PTK2, SEMA3C, SH3RF1, ANK3, ZFHX3, STK39, PSME4, ARL15, RASAL2, SYNJ2, EPB41L1, ENPP3, FHIT, ZFP36L1, NEBL, MACROD2, BPTF, PPP1R9A, SVIL, SIK3, SSBP2, LRMDA, KCNMA1, RERG, NEDD4L, GMDS, IGF2BP2, SLC24A3, GPATCH8, TANC2, RAD51B, PAM, TMCC1, ASH1L, SESTD1, IKZF2, TTC17, RBM47, TPM4, LRBA, FOXP2
